Gene lists read by software from the paper's tables and supplementary files (Rummagene). Names were converted to human gene symbols, whatever the organism studied; row order is not kept.

Genes (10): OASL, BBOX1, CMPK2, RSAD2, STEAP4, IFI44L, DDX60, FOS, GBP4, IFIT2
Column: ol-20-01-0850.nxml--Gene_symbol
Caption: upregulated and downregulated genes in ASR488-treated MIBC cells are given in Tables I and **II**  List of top 10 downregulated genes in ASR488-treated TCCSUP cellsDDX60GBP4BBOX1RSAD2OASLFOSIFIT2CMPK2STEAP4IFI44L

Paper: PMC7285857
